Source: Rummagene, which extracts columns of genes from supplementary tables. Genes are given as human symbols even where the study used another organism, and not in the table's order.

Genes (14): PARP12 PARP16 PARP3 PARP2 PARP9 ZC3HAV1 TIPARP TNKS2 TNKS PARP15 PARP4 PARP10 PARP8 PARP14
Column: 12672_2024_1734_MOESM2_ESM.xlsx-S2-Table_S2_PCR_Primers

Paper: PMC11671460
